Gene lists read by software from the paper's tables and supplementary files (Rummagene). Names were converted to human gene symbols, whatever the organism studied; row order is not kept.

Genes (442): ACTL6A, ACTR5, ACTR6, ACTR8, ALKBH1, APTX, ARID1A, ARID1B, ARID2, ARID3A, ARID3B, ARID4A, ARID4B, ARID5A, ARID5B, ARRB1, ASF1A, ASF1B, ASH1L, ATAD2, ATAD2B, ATF2, ATM, ATRX, AURKA, AURKB, BANP, BAP1, BAZ1A, BAZ1B, BAZ2A, BAZ2B, BCOR, BMI1, BPTF, BRCA1, BRD1, BRD2, BRD3, BRD4, BRD7, BRD8, BRD9, BRDT, BRPF1, BRPF3, BRWD1, BRWD3, BTAF1, CALCOCO1, CAMTA2, CARM1, CBX1, CBX2, CBX3, CBX4, CBX5, CBX6, CBX7, CBX8, CDYL, CDYL2, CECR2, CENPA, CENPE, CENPF, CHAF1A, CHAF1B, CHD1, CHD1L, CHD2, CHD3, CHD4, CHD5, CHD6, CHD7, CHD8, CHD9, CHMP1B, CHMP2A, CHMP2B, CHMP4B, CHMP4C, CHMP5, CHMP6, CHRAC1, CITED1, CITED2, CITED4, CLOCK, CNOT12, CREB1, CREBBP, CTCF, DDX11, DDX17, DDX5, DHX9, DICER1, DMAP1, DNMT1, DNMT3A, DNMT3B, DNMT3L, DOT1L, DSCC1, EED, EHMT1, EHMT2, EIF3E, ELP3, EP300, EP400, EPC2, ERCC1, ERCC2, ERCC6, ESR1, EZH1, EZH2, FANCC, FANCM, FBXW7, FEV, FLI1, GFI1B, GTF3C4, H1-0, H1-1, H1-10, H1-2, H1-3, H1-4, H1-5, H1-6, H1-7, H1-8, H2AJ, H2AX, H2AZ1, H2AZ2, H3-3B, H3-4, HAT1, HDAC1, HDAC10, HDAC11, HDAC2, HDAC3, HDAC4, HDAC5, HDAC6, HDAC7, HDAC8, HDAC9, HELLS, HIF1AN, HIRA, HIRIP3, HJURP, HLCS, HLTF, HMG20A, HMG20B, HMGA1, HMGA2, HMGB1, HMGB2, HMGB3, HMGB4, HMGN1, HMGN2, HMGN3, HMGN4, HMGN5, HNRNPK, HP1BP3, HR, HSPBAP1, ID2, IKZF1, INCENP, ING2, INO80, IRF4, IRX1, JARID2, JMJD4, JUN, JUNB, JUND, KAT2A, KAT2B, KAT5, KAT6A, KAT6B, KAT7, KAT8, KDM1A, KDM2A, KDM2B, KDM3A, KDM3B, KDM4A, KDM4B, KDM4C, KDM4D, KDM4E, KDM5A, KDM5B, KDM5C, KDM5D, KDM6A, KDM6B, KDM7A, KIF4A, KLHDC3, KMT2A, KMT2C, KMT2D, KMT2E, KMT5A, KMT5B, KMT5C, L3MBTL1, MACROH2A1, MACROH2A2, MAEL, MAF, MATR3, MAU2, MBD1, MBD2, MBD3, MBD3L1, MBD3L2, MBD4, MBD5, MBD6, MCM2, MCM4, MCM7, MECP2, MEN1, MPHOSPH8, MSH6, MSL1, MSL3, MTA1, MTA2, MTA3, MTOR, MYCN, NAP1L1, NAP1L2, NAP1L3, NAP1L4, NAP1L5, NAT10, NCOA1, NCOA2, NCOA3, NCOA6, NCOR1, NEDD4, NFRKB, NKX2-5, NPM2, NR3C1, NSD1, NSD2, NSD3, NSMCE2, NUFIP1, NUP153, NUP62, OIP5, ORC1, ORC2, ORC4, PADI4, PBRM1, PBX4, PCGF1, PCGF3, PCGF5, PCGF6, PDS5A, PDS5B, PHC1, PHC2, PHC3, PHF1, PHF2, PHF8, PHIP, PJA2, PKN1, POGZ, POLA1, POLD1, POLE, POLE3, POU5F1, PRDM2, PRDM8, PRDM9, PRKCB, PRM3, PRMT1, PRMT2, PRMT3, PRMT5, PRMT6, PRMT7, PRMT8, PRMT9, RAD18, RAD21, RAD54L, RAD54L2, RAG2, RAN, RARA, RB1, RBBP4, RBBP7, RBL1, RBL2, RBM10, RCBTB1, RCC1, RCOR1, RCOR2, REST, RING1, RIOX2, RNF2, RNF20, RNF40, RPA3, RRP8, RSF1, RUVBL1, SAFB, SATB1, SATB2, SCMH1, SETD1A, SETD1B, SETD2, SETD6, SETD7, SETDB1, SETDB2, SETMAR, SHPRH, SIRT1, SIRT2, SIRT3, SIRT4, SIRT5, SIRT6, SIRT7, SLC30A9, SMARCA1, SMARCA2, SMARCA4, SMARCA5, SMARCAD1, SMARCAL1, SMARCB1, SMARCC1, SMARCC2, SMARCD1, SMARCD2, SMARCD3, SMARCE1, SMC1A, SMC1B, SMC2, SMC3, SMC4, SMC5, SMC6, SMCHD1, SMYD1, SMYD2, SMYD3, SMYD4, SMYD5, SP100, SRCAP, SRF, SS18L1, SSRP1, STAG1, STAG2, SUDS3, SUPT6H, SUV39H1, SUV39H2, SUZ12, TAF1, TAF5, TAF6L, TAPBP, TBL1XR1, TET1, TET2, TET3, TIMELESS, TIPIN, TMPO, TNP1, TNP2, TOP2B, TP53, TP53BP1, TP63, TP73, TRIM24, TRIM28, TRIM33, TRIM66, TTF2, UBE2A, UBE2B, UBTF, UCHL5, UHRF2, UPF1, USP3, UTY, VCX, WDR11, YEATS4, ZBTB33, ZBTB4, ZBTB7C, ZMYND11, ZMYND8
Column: mmc2.xlsx-Mapping_location-Unnamed_7
Caption: the genome and retrieved the corresponding sgRNAs from a previously generated arrayed lentiviral library (**Table S1**)  Table S1. Mapping Location for Each sgRNA with Its Associated Gene and Pool Composition, Related to Figure 1Location of each sgRNA is based GRCh37 Ensembl Gene ID and HGNC Gene Name

Genes (447): ACTL6A, ACTR5, ACTR6, ACTR8, ALKBH1, APTX, ARID1A, ARID1B, ARID2, ARID3A, ARID3B, ARID4A, ARID4B, ARID5A, ARID5B, ARRB1, ASF1A, ASF1B, ASH1L, ATAD2, ATAD2B, ATF2, ATM, ATRX, AURKA, AURKB, BANP, BAP1, BAZ1A, BAZ1B, BAZ2A, BAZ2B, BCOR, BMI1, BPTF, BRCA1, BRD1, BRD2, BRD3, BRD4, BRD7, BRD8, BRD9, BRDT, BRPF1, BRPF3, BRWD1, BRWD3, BTAF1, CALCOCO1, CAMTA2, CARM1, CBX1, CBX2, CBX3, CBX4, CBX5, CBX6, CBX7, CBX8, CDYL, CDYL2, CECR2, CENPA, CENPE, CENPF, CHAF1A, CHAF1B, CHD1, CHD1L, CHD2, CHD3, CHD4, CHD5, CHD6, CHD7, CHD8, CHD9, CHMP1B, CHMP2A, CHMP2B, CHMP4B, CHMP4C, CHMP5, CHMP6, CHRAC1, CITED1, CITED2, CITED4, CLOCK, CNOT12, CREB1, CREBBP, CTCF, DDX11, DDX17, DDX5, DHX9, DICER1, DMAP1, DNMT1, DNMT3A, DNMT3B, DNMT3L, DOT1L, DSCC1, EED, EHMT1, EHMT2, EIF3E, ELP3, EP300, EP400, EPC2, ERCC1, ERCC2, ERCC6, ESR1, EZH1, EZH2, FANCC, FANCM, FBXW7, FEV, FLI1, GFI1B, GTF3C4, H1-0, H1-1, H1-10, H1-2, H1-3, H1-4, H1-5, H1-6, H1-7, H1-8, H2AJ, H2AX, H2AZ1, H2AZ2, H3-3B, H3-4, HAT1, HDAC1, HDAC10, HDAC11, HDAC2, HDAC3, HDAC4, HDAC5, HDAC6, HDAC7, HDAC8, HDAC9, HELLS, HIF1AN, HIRA, HIRIP3, HJURP, HLCS, HLTF, HMG20A, HMG20B, HMGA1, HMGA2, HMGB1, HMGB2, HMGB3, HMGB4, HMGN1, HMGN2, HMGN3, HMGN4, HMGN5, HNRNPK, HP1BP3, HR, HSPBAP1, ID2, IKZF1, INCENP, ING2, INO80, IRF4, IRX1, JARID2, JMJD4, JUN, JUNB, JUND, KAT2A, KAT2B, KAT5, KAT6A, KAT6B, KAT7, KAT8, KDM1A, KDM2A, KDM2B, KDM3A, KDM3B, KDM4A, KDM4B, KDM4C, KDM4D, KDM4E, KDM5A, KDM5B, KDM5C, KDM5D, KDM6A, KDM6B, KDM7A, KIF4A, KLHDC3, KMT2A, KMT2B, KMT2C, KMT2D, KMT2E, KMT5A, KMT5B, KMT5C, L3MBTL1, MACROH2A1, MACROH2A2, MAEL, MAF, MATR3, MAU2, MBD1, MBD2, MBD3, MBD3L1, MBD3L2, MBD4, MBD5, MBD6, MCM2, MCM4, MCM7, MECP2, MEN1, MPHOSPH8, MSH6, MSL1, MSL3, MTA1, MTA2, MTA3, MTOR, MYCN, NAP1L1, NAP1L2, NAP1L3, NAP1L4, NAP1L5, NAT10, NCOA1, NCOA2, NCOA3, NCOA6, NCOR1, NEDD4, NFRKB, NKX2-5, NPM2, NR3C1, NSD1, NSD2, NSD3, NSMCE2, NUFIP1, NUP153, NUP62, OIP5, ORC1, ORC2, ORC4, PADI4, PBRM1, PBX4, PCGF1, PCGF2, PCGF3, PCGF5, PCGF6, PDS5A, PDS5B, PHC1, PHC2, PHC3, PHF1, PHF2, PHF8, PHIP, PJA2, PKN1, POGZ, POLA1, POLD1, POLE, POLE3, POU5F1, PRDM2, PRDM8, PRDM9, PRKCB, PRM3, PRMT1, PRMT2, PRMT3, PRMT5, PRMT6, PRMT7, PRMT8, PRMT9, RAD18, RAD21, RAD54L, RAD54L2, RAG2, RAN, RARA, RB1, RBBP4, RBBP7, RBL1, RBL2, RBM10, RCBTB1, RCC1, RCOR1, RCOR2, REST, RING1, RIOX1, RIOX2, RNF2, RNF20, RNF40, RPA3, RRP8, RSF1, RUVBL1, SAFB, SATB1, SATB2, SCMH1, SETD1A, SETD1B, SETD2, SETD6, SETD7, SETDB1, SETDB2, SETMAR, SHPRH, SIRT1, SIRT2, SIRT3, SIRT4, SIRT5, SIRT6, SIRT7, SLC30A9, SMARCA1, SMARCA2, SMARCA4, SMARCA5, SMARCAD1, SMARCAL1, SMARCB1, SMARCC1, SMARCC2, SMARCD1, SMARCD2, SMARCD3, SMARCE1, SMC1A, SMC1B, SMC2, SMC3, SMC4, SMC5, SMC6, SMCHD1, SMYD1, SMYD2, SMYD3, SMYD4, SMYD5, SP100, SRCAP, SRF, SS18L1, SSRP1, STAG1, STAG2, SUDS3, SUPT6H, SUV39H1, SUV39H2, SUZ12, TADA2A, TAF1, TAF5, TAF6L, TAPBP, TBL1XR1, TET1, TET2, TET3, TIMELESS, TIPIN, TMPO, TNP1, TNP2, TOP2B, TP53, TP53BP1, TP63, TP73, TRIM24, TRIM28, TRIM33, TRIM66, TTF2, UBE2A, UBE2B, UBTF, UCHL5, UHRF1, UHRF2, UPF1, USP3, UTY, VCX, WDR11, YEATS4, ZBTB33, ZBTB4, ZBTB7C, ZMYND11, ZMYND8
Column: mmc2.xlsx-Mapping_location-Unnamed_8

Paper: PMC6395888
